Source: Rummagene, which extracts columns of genes from supplementary tables. Genes are given as human symbols even where the study used another organism, and not in the table's order.

Genes (215): SLC67A2 NFKBIA VPS37C MGLL PDLIM5 FARSA LMNB2 TCTN2 UBAP2L RBM41 PLCH1 USP46 SNX6 ADPRS NR3C1 ARL13B MID1 FAM53C PPRC1 AQP3 GPR39 WDR3 FNBP1 SF3B1 CHI3L1 EHF CAMKK2 ADPRH ATXN1 IGF1R ITGAV RMND5A HRH1 CPT1A RBM5 RRP12 GBP2 IL10RB ZBED4 CIRBP DST ZFX ZFAND2A RBM12 ARGLU1 MYNN JAG1 CREBZF SGSM1 ZNF143 PYGO2 STAT1 DCUN1D3 PKP1 TATDN2 PSMF1 PPP6C VCAM1 SLC4A7 DIRAS3 HERPUD2 UBE2R2 TAP1 EML5 PLPP3 MX1 GNA14 CXCL2 SLC31A2 ID3 EIF4E GRPEL1 NABP1 TRIM35 MORC3 STN1 ZNF764 S1PR2 SLC25A27 GABPB1 LARS1 FGFR2 NOL6 JADE1 USP28 CDC6 SDC1 PCDH7 ETV5 TOGARAM1 PHF23 TRIM27 RHOQ GPRC5A ETV1 MAT2A CHD7 TLE1 DNAJA1 ARHGAP12 LAMA4 SLC2A12 DGCR8 FGFR3 DGKE KCNJ14 P2RX4 CASP4 ARMC8 KATNAL1 BMP2 SYK RFX1 YTHDF2 TIMM44 ABCC5 IQCC RFFL PLXND1 ARHGAP28 KLHL18 TPM2 EXPH5 GIT2 VNN2 CLDN1 ELOA TFAP2C MSL1 SP100 SYNPO2 ABCA7 MTMR11 LRRFIP1 LARP4 GLI3 ITGB8 ZNF367 POP4 PLEKHH1 KIRREL1 ELMO1 CHL1 CTSK YWHAG ZFYVE1 NRARP PDS5B ADAMTS6 MAP3K8 GATAD2A CFAP97 PLN PPARG DDX52 TUBB2B SLC16A3 CLK1 TMEM79 SFN FUT8 CEP68 IL1A ARID5B NSMCE3 BCOR MDM4 PPP1R8 TMCC3 BCLAF1 RBM39 TMEM17 PSMB9 GRK5 RNF2 CCDC152 LIFR ENC1 CYP26A1 TNKS HELLS ULK3 HIVEP2 RBM15 DNAJC11 YPEL2 BAZ2B DDX18 SCUBE3 IFNAR2 FCHSD2 HMGCS1 RNF19B RPUSD4 TEP1 ZNF280D SOCS4 NUP153 TXLNA SLC39A6 PSMD12 RASAL2 ISG15 SERTAD1 BIRC3 LIN37 LPIN1 DDX60 RASSF6 HEXIM1 FAS PAFAH1B1 FEN1 TNFAIP3 DDX42
Column: 12864_2017_4070_MOESM3_ESM.xls-Tabelle1-Unnamed_4
Caption: performed to evaluate associations of expression levels between 442 significantly DE miRNA probesets and 1**3**  Significantly DE miRNAs and their predicted target genes (negatively correlated) from microarray analysis in PMECs at 24 hpc with E. coli compared with unchallenged controls. (XLS 208 kb)

Genes (69): TPM2 DCUN1D3 JAG1 WDR35 RNF19B CLDN1 PPARG DNAJA1 IL10RB HIVEP2 RFX1 JADE1 PDLIM5 MAP3K8 USP2 LIFR JAK2 ARID5B TEP1 DUSP6 PLAUR TAP1 FCHSD2 ITGAV RMND5A TIMM44 KLHDC7A PLXND1 CDC6 GLI3 IL1A STN1 BMP2 ENC1 RAB40B SLC4A7 ID4 CYP26A1 TOX P2RX4 RFFL ARHGAP28 OSBPL3 RBM39 CYP1A1 ITGB8 CCDC152 VPS37C IFNAR2 BIRC3 IL1RAP HELLS NUAK1 YPEL2 LPIN1 BCOR GLRX USP46 GSE1 VGLL3 EML5 EHF NFKBIA SGSM1 RNF2 TNFAIP3 CHL1 ETV5 RBM12
Column: 12864_2017_4070_MOESM2_ESM.xls-Tabelle1-Unnamed_4
Caption: Pairwise correlation coefficient analysis was performed to evaluate associations of expression levels between 44**2**  Significantly DE miRNA probesets and their predicted target genes (negatively correlated) from microarray analysis in PMECs at 3 hpc with E. coli compared with unchallenged controls. (XLS 82 kb)

Paper: PMC5571640
